Source: Rummagene, which extracts columns of genes from supplementary tables. Genes are given as human symbols even where the study used another organism, and not in the table's order.

Genes (5): ERCC1 PTEN PTGS2 SPARC TOP2A
Column: fsurg-01-00050.nxml--Biomarker_IHC
Caption: Immunohistochemistry results are described in Table **2**  Immunohistochemistry (IHC) findings stratified by histological subtypeCOX-2ERCC1PTENSPARCTOP2ATOPO1TS

Paper: PMC4286965
